Paper: PMC8063268
Source: Rummagene, which extracts columns of genes from supplementary tables. Genes are given as human symbols even where the study used another organism, and not in the table's order.

Column: ol-21-06-12729.nxml--Gene_symbol
Caption: and 25 genes from the RHO family were involved in cytoskeletal dynamics and morphology (**Table V**)  Ras GTPase superfamily genes identified to be differentially methylated when female breast cancer cases were compared with male breast cancer casesARF1ARF4ARFGAP3ARL16RAB24RAB26RAB36RAB3GAP2RAB3IPRAB4ARAB5ARAB7L1RABGGTARANBP1RANBP3LHRASRAP1ARASD1RASD2RASGRP2RASL10ARHOUARHGAP11AARHGAP19ARHGAP19-SLIT1ARHGAP23ARHGAP32ARHGAP35ARHGAP40DLC1FAM13BGMIPSH3BP1SRGAP1ABRARHGEF10ARHGEF25ARHGEF34PARHGEF35ARHGEF5FARP2FGD5ITSN2KALRNPLEKHG1TIAM1TIAM2
Genes (45): ARHGAP32, RAB36, ARHGEF35, RAB26, ARF1, RASD1, ARF4, RAB24, ARHGEF5, GMIP, FARP2, FAM13B, FGD5, RAB5A, ARHGEF25, ARHGAP19, RANBP1, ITSN2, ARHGAP11A, ARFGAP3, RHOU, ARHGAP23, ARHGAP35, ARHGAP40, TIAM1, ARHGEF10, RAB4A, RAB29, PLEKHG1, SH3BP1, DLC1, RASL10A, KALRN, RANBP3L, RAB3GAP2, TIAM2, RASD2, RAB3IP, RASGRP2, ABR, RAP1A, SRGAP1, HRAS, ARL16, RABGGTA
